Paper: PMC10722135
Gene lists read by software from the paper's tables and supplementary files (Rummagene). Names were converted to human gene symbols, whatever the organism studied; row order is not kept.

Column: ccr-23-0792_supplementary_table_s4_suppst4.xlsx-ChemoTrialGenes-Unnamed_3
Caption: Details of DDR gene mutations identified in bladder TMT cohort  Click here for additional data file
Genes (8): ATM, ATR, BRCA1, BRCA2, ERCC2, ERCC5, FANCC, RB1
